Paper: PMC5768334
Source: Rummagene, which extracts columns of genes from supplementary tables. Genes are given as human symbols even where the study used another organism, and not in the table's order.

Column: oncotarget-08-113373-s002.xlsx-Table_1-Unnamed_10
Caption: described in the Methods. This resulted in a list of 360 probesets (282 genes) (**Supplementary Table 1**)
Genes (273): SERPINB5, RNFT2, SPAG4, GOLM1, ATL3, MAGEA1, DSP, EPHB2, FOLH1, SYT13, LGR4, GNG4, CXADR, REEP6, CEL, TNFSF11, CTSV, S100A7, TCN1, GAL, PCDH7, IGFBP2, MIF, KCNG1, ADAM28, ITGA11, SRPRB, TRIM16, PRSS2, PCSK1N, LYPD6B, CA9, IGFBP5, SLC16A9, NETO2, PRSS3, CST4, CDCA5, HMMR, SLC35F3, WNT3, ATP10B, XPR1, TNFRSF18, SV2A, DSC2, SLC39A4, BMP7, DPY19L1, RHOV, SEMA3A, COL5A2, MUC20, GPI, FSCN1, SERPINB4, GPX8, SUSD4, DSG2, MMP13, COCH, HS6ST2, XDH, SLC41A2, KCNN4, CDH3, UQCC6, TRIM59, PTHLH, COL7A1, IGFL2, TNFRSF21, KRT19, COL12A1, ATP11B, CST2, PI3, NHERF1, TMEM158, EFNA4, SLC7A5, ARTN, SLC6A15, TSPAN6, TMPRSS11E, FBXO45, SPOCK1, TLCD1, TMEM177, AGR2, MMP11, MMP10, MMP3, POPDC3, PROM2, FGB, GREM1, TMEM184A, GGH, KCNK1, PRAME, FCRL5, UGT1A1, SEZ6L2, GJB6, CST1, PTGES, TMEM156, IL31RA, FZD3, TMPRSS4, CEACAM7, FAT2, CTHRC1, VTCN1, IGFBP3, YKT6, MMP1, TMEM45B, TNS4, DST, GNAS, SLC4A11, PLA2G4A, CLDN10, UGT8, KRTCAP3, KLHL7, LAD1, DENND1A, SDC1, ADAM12, ACE2, LRP12, DDR1, COL17A1, ADAMDEC1, IGSF9, DCBLD2, KISS1R, TMEM40, GJB2, SYT1, TSPAN5, EPHX3, UCHL1, SLC1A4, SERPINB13, JUP, GPC1, EGFR, F2RL1, CP, PGBD5, IGFBPL1, ANTXR1, LY6D, TGFA, FERMT1, ITCH, RGS17, IL20RB, NMU, SLC44A5, MMP12, ABTB3, PTGFRN, PERP, PKP1, COL5A1, OSMR, NGEF, FBN2, GPR37, CNTNAP2, LGALS7, TFF1, COL1A1, SDK1, ADAM23, SRPX2, SLC6A8, FAP, BAIAP2L1, SULF1, CEACAM5, SYNGR3, ESRP1, PAK1, ERFE, RNF183, KCTD1, RHCG, SPINK1, PLEK2, SORD, ABCA4, CHGB, RALGPS2, MDK, HFE, MEGF10, LYPD3, METTL21A, SLCO1B3, GPR87, AOC1, STYK1, CCN4, SPP1, DSC3, SIGMAR1, ITGB8, GJB5, FKBP11, CD109, LY6K, SLC16A1, NKAIN2, MTFR1, COL11A1, SLC35F2, TRIB3, XKRX, ACP1, NT5E, SLC7A11, LRP8, UGT1A6, CXCL13, EPHB1, SLC2A1, CEACAM1, GJB3, WFDC3, CT83, SERPINB3, EFNA5, SEMA4B, SLC2A5, UNC5CL, SPTBN2, DSG3, EGF, SLC12A8, DIO2, ABCC3, NOX4, BICD1, COL10A1, CA12, DHRS11, EPHB3, GPR15LG, SCG5, FNDC1, P2RY6, SERINC2, KREMEN1, CD24, HHIPL2, MREG, TPBG, PAEP, CILP2, TMPRSS11D, MAGEA12, RAB3B, PLAU, ACTL6A, ITGB4, LAPTM4B, LRRC15

Column: oncotarget-08-113373-s002.xlsx-Table_1-Unnamed_11
Caption: described in the Methods. This resulted in a list of 360 probesets (282 genes) (**Supplementary Table 1**)
Genes (270): CEACAM1, RALGPS2, CEACAM7, SPOCK1, TPBG, ERFE, CLDN10, KISS1R, TNS4, MREG, ACE2, RAB3B, PTHLH, DENND1A, ATL3, ADAMDEC1, MMP12, EPHB3, CEACAM5, DIO2, YKT6, CTHRC1, CTSV, LYPD6B, TNFRSF18, GPX8, SIGMAR1, DSC2, KCNK1, EGF, EFNA4, MEGF10, NKAIN2, TMEM184A, GJB3, CILP2, AOC1, TSPAN6, FCRL5, SULF1, MMP11, STYK1, SRPX2, COL1A1, CD109, ATP10B, SEZ6L2, MMP1, SLC44A5, NHERF1, COL7A1, COL11A1, GJB6, SYT1, SDC1, FBXO45, DDR1, POPDC3, UQCC6, SCG5, ESRP1, MMP10, RGS17, RHCG, SEMA4B, ADAM23, IL31RA, PCSK1N, UCHL1, KRT19, GJB5, PGBD5, IGFBP2, HS6ST2, ITGA11, RHOV, KRTCAP3, SLC41A2, TRIB3, LGR4, FSCN1, SEMA3A, CNTNAP2, GAL, MUC20, TSPAN5, ITGB8, MIF, IGFBP3, GOLM1, ABTB3, TMEM45B, SRPRB, PROM2, CA12, JUP, SLCO1B3, TMEM177, EPHB2, COCH, PTGES, SLC2A1, TMEM156, CCN4, TGFA, FERMT1, MAGEA12, SLC35F3, FAP, TRIM16, XDH, PKP1, SPP1, SERPINB5, RNF183, TMPRSS11E, SLC1A4, CA9, DSG3, TFF1, HFE, DSC3, LRP12, KREMEN1, CEL, ACP1, BAIAP2L1, FZD3, TCN1, LY6K, TMEM40, GPR87, MTFR1, SLC2A5, LRRC15, SDK1, DST, PERP, GREM1, CT83, EPHB1, UGT1A6, HHIPL2, UGT8, SV2A, SLC35F2, MMP13, LAPTM4B, WFDC3, EFNA5, DHRS11, ACTL6A, ANTXR1, GPR15LG, ABCC3, SYT13, KCTD1, BMP7, HMMR, PAK1, CST4, CDCA5, PRSS2, COL17A1, S100A7, GPC1, COL5A1, SLC12A8, PCDH7, RNFT2, CDH3, TNFRSF21, TNFSF11, IGFL2, SYNGR3, SLC7A5, TMPRSS11D, TLCD1, CXADR, EGFR, PI3, BICD1, PTGFRN, MDK, CST1, AGR2, ABCA4, SERPINB13, XKRX, SPTBN2, GNAS, SERPINB4, PAEP, NGEF, ATP11B, CHGB, OSMR, PLA2G4A, SUSD4, SLC4A11, COL12A1, LAD1, LYPD3, NT5E, CP, METTL21A, ADAM12, KLHL7, CXCL13, ARTN, NETO2, SLC7A11, FBN2, REEP6, GPR37, P2RY6, XPR1, IGFBPL1, ADAM28, NMU, UNC5CL, SLC16A9, SERINC2, SLC39A4, ITCH, WNT3, TRIM59, FNDC1, GPI, CST2, SERPINB3, IL20RB, PLAU, DPY19L1, DSG2, DSP, NOX4, SPINK1, SLC16A1, SORD, MAGEA1, PRSS3, DCBLD2, LY6D, GJB2, F2RL1, FKBP11, COL10A1, KCNG1, LRP8, PLEK2, PRAME, VTCN1, MMP3, FGB, TMEM158, FAT2, ITGB4, SPAG4, CD24, SLC6A8, IGFBP5, IGSF9, GGH, TMPRSS4, GNG4, EPHX3, COL5A2, KCNN4, SLC6A15

Column: oncotarget-08-113373.nxml--Gene; oncotarget-08-113373.nxml--Gene_name
Caption: had previously been reported as expressed as mRNA or protein in lung cancer: CAIX [**8**]  Literature review of the selected markers and comparison to results hereinCA9CA12CXorf61DSG3FAT2GPR87KISS1RLYPD3SLC7A11TMPRSS4
Genes (10): TMPRSS4, GPR87, SLC7A11, FAT2, CA9, CA12, KISS1R, DSG3, CT83, LYPD3
